Paper: PMC5931620
Gene lists read by software from the paper's tables and supplementary files (Rummagene). Names were converted to human gene symbols, whatever the organism studied; row order is not kept.

Column: 41598_2018_Article_25060.nxml--Gene_name
Caption: values represent downregulated proteins. For a detailed list of differentially expressed proteins see Tables 4–**6**  Mass spectrometry analysis of brain tissue biopsies from structurally normal-appearing frontal cortex-STUDY BNEFMARPC1ANEFHRANBP1PRNPYWHAEUBCPRDX3RAB5BSPARCL1GDI1RACFKBP1ACNTNAP1ALDH2LDHADLATCSNDRG2EEF1A2EEF1B2SERPINA1BSGCTSDPDIA3HSPA5GLUDALDH6A1A2M
Genes (29): ALDH2, NDRG2, BSG, GDI1, CNTNAP1, NEFH, CS, LDHA, NEFM, ALDH6A1, PRNP, RAB5B, EEF1B2, AKT1, RANBP1, SERPINA1, PRDX3, SPARCL1, GLUD1, A2M, FKBP1A, HSPA5, UBC, ARPC1A, DLAT, EEF1A2, PDIA3, CTSD, YWHAE
